Source: Rummagene, which extracts columns of genes from supplementary tables. Genes are given as human symbols even where the study used another organism, and not in the table's order.

Genes (24): PLEK, RNASE6, ZBTB16, DUSP5, MFSD2A, FOSB, UCP2, RTP4, CCL4, MAMLD1, FOSL1, C1orf162, IKZF3, MYC, IL6, TRAF3IP3, FGD3, NR4A2, TRAF1, SLC2A5, ABTB2, AKNA, NIPAL4, IL21R
Column: jciinsight-5-139930-s083.xlsx-Overlap_DrugResponse_ActivatedB-Genes
Caption: Supplemental Table 6

Genes (118): EFNA5, ADCYAP1, CCL4, HEBP1, LTB, APELA, HLA-F, TGFB1, JAG2, WNT7B, CCL4L2, DLL4, PDGFD, CXCL2, GRN, HGF, CXCL5, IL33, CCL5, DLL1, IL1RN, ANGPT1, C3, PDGFA, HLA-E, MIF, TNFSF12, EFNA1, TIGIT, CD28, CXCL11, FAM3C, CXCL9, SEMA3F, SELP, CSF3, CCL8, CCL11, MDK, GDF11, SELE, CCL23, CXCL13, JAG1, KITLG, CCL3, WNT3, APP, ANGPT2, CCL19, CTLA4, CD40LG, TNFSF13B, TGFA, VEGFA, CCL2, TGFB3, TIMP1, CD99, CD72, EDN2, GAS6, VEGFB, EFNA3, AREG, FGF7, PROS1, WNT2, ENTPD1, CSF1, IL20, CCL21, PTN, OSM, CXCL1, CCL22, IL15, CD58, WNT5A, BMP2, RPS19, PGF, SEMA3C, CKLF, IL6, CCL28, CCL3L1, VEGFC, CXCL10, SELL, IFNG, CCL27, EREG, LGALS9, CXCL12, CCL20, RSPO3, PDGFB, COPA, IL1B, SEMA7A, OGN, TNFSF9, EFNB1, BMP7, IGF1, WNT4, SPN, EFNA4, PTPRC, CXCL8, IL34, CD70, SEMA4A, TNF, TNFSF10, BMPR2, ANXA1
Column: jciinsight-5-139930-s081.xlsx-pairs-Ligand
Caption: Supplemental Table 4

Genes (127): FZD4, PLXNC1, MET, FZD6, SEMA4C, CCRL2, EGFR, TFRC, AXL, PDGFRB, CD40, LGR4, NOTCH4, ADORA2B, EPHA2, IL15RA, ACKR1, NRP1, CCR10, FPR3, ICAM1, CELSR2, TNFRSF13B, SLC1A5, FGFR3, TNFRSF25, MRC2, ROR1, ICOS, CXADR, RIPK1, TEK, EDNRA, NOTCH1, FZD7, CD44, LTBR, BMPR1A, FLT4, FZD1, ANTXR1, PTPRK, EPHB3, PVR, CXCR4, FGFR1, CD47, LRP1, TNFRSF10B, FCER2, EPHA4, C5AR1, FCGR2A, TNFRSF14, KLRC1, TNFRSF1A, CD27, DAG1, CD22, PDGFRA, COLEC12, KDR, LAMP1, EPHB4, HLA-DPB1, LILRB2, IDE, TNFRSF13C, NECTIN2, KIT, TNFRSF10A, FGFR2, SEMA4D, EPHA3, SIRPA, PLXND1, TNFRSF9, ACVR1, NRG1, LILRB1, LIFR, SLC7A1, CD46, CCR6, TNFRSF10D, HLA-DPA1, NRP2, HLA-C, CD74, CSF1R, NOTCH3, LRP6, PILRA, FPR1, PLXNB2, SORT1, SMO, EPHB6, PGRMC2, SELPLG, HLA-DRB1, ADRB2, CCR7, ACKR4, TNFRSF12A, IGF1R, ACKR3, TNFRSF1B, ROR2, EPHA1, DPP4, HRH1, FZD3, MRC1, TGFBR3, GPRC5B, FAS, C3AR1, CD2, HAVCR2, APLNR, TNFRSF17, CLEC2D, CD86, VSIR, FLT1, NOTCH2
Column: jciinsight-5-139930-s081.xlsx-pairs-Receptor
Caption: Supplemental Table 4

Genes (198): RLN2, CBLN3, SIGLEC1, NRIP3, CMTM8, P2RY12, MYZAP, DST, DBNDD2, SULF2, NID1, FRRS1, PRSS23, AXL, MAL, VCAN, TRIM36, WNT10A, PLD6, CACNA1I, SARDH, COCH, TNFRSF11A, ACER1, ID3, SH3RF1, TIFAB, THEM4, OPHN1, SRGAP2B, COL6A1, RIC3, MBOAT4, TOX, HPCAL4, REG4, SETBP1, NR4A2, ATP6V1G2, WNT7A, KCNK10, FRMD3, RGCC, IL11RA, FBLN5, DTL, NCR1, BOD1L1, TNFRSF21, DLX4, NYAP1, SLC5A10, TLR3, NTN5, MCOLN3, GOLIM4, EDA, FBXL16, ECRG4, EDN3, CLSPN, RORC, LIMS2, NUAK1, ADGRD1, PI16, MUC20, AIRE, OLFML2B, ASPM, CD209, RASD1, OVCH1, CRB3, CBR3, TRIM47, APP, ZNF618, IQGAP2, RPL34, LMCD1, SOAT2, VSIG1, FAM241B, BAHCC1, MRGPRE, ETV5, NRXN2, GOLGA7B, SLCO4C1, SLC18A1, MFGE8, CMKLR1, NHS, SLC4A3, GPR15, SCAMP5, HAPLN3, LILRB1, SUSD4, MYOF, AK8, TCEA3, FXYD7, ZDHHC11B, FAM3B, CSF1R, ADAM23, MCM10, TKTL1, TMIE, STARD8, TMEM238, RTKN2, LILRB5, CX3CR1, OCM, FAM153A, TUB, COL8A2, MYO3B, SLC2A14, MSR1, LRRN3, RET, PDGFRB, NPDC1, SEMA6B, NEFL, IGF2R, RAB38, B3GALT2, LRRK2, C1QA, TSPAN15, TNFRSF25, MAFB, MMP28, AHRR, SDC3, IL23A, SHTN1, IGSF9B, CCDC167, TNS3, RPS27, CUX2, TNFRSF4, CCR4, EEF1B2, PLXNB2, TCF7L2, EFHD1, MLC1, DACH1, PMEL, DNAI4, EPHA2, MMP14, NOS3, ATG9B, ADTRP, RPS24, TNNC1, SPRED1, PSD, SMIM10L2A, DMXL2, NBL1, DBH, ITGAD, CRYM, ZNF703, SOX4, F2R, EPHX2, SRGAP2C, PLAU, F13A1, PLEKHG5, FANK1, LAMC3, MERTK, CELA1, DSEL, ANKK1, GREM2, EGLN3, CTTNBP2NL, C1QB, PTPRS, AXIN2, JUP, AFF2, PRRT1, EIF2S3B, TAS2R4, ASIC1
Column: jciinsight-5-139930-s080.xlsx-WB_DEGs-Unnamed_0
Caption: Supplemental Table 3

Genes (6): TNF, IL36G, IL13, IL4, IL17A, IFNG
Column: jciinsight-5-139930-s082.xlsx-KC_cytokine_score_data-Module
Caption: Supplemental Table 5

Paper: PMC7566715
